Paper: PMC12294400
Source: Rummagene, which extracts columns of genes from supplementary tables. Genes are given as human symbols even where the study used another organism, and not in the table's order.

Column: genes-16-00755.nxml-Table_6-Gene_Symbol
Genes (5): TSPYL1, CCDC107, GMPR, PPY, CMTR1
